Paper: PMC12554199
Source: Rummagene, which extracts columns of genes from supplementary tables. Genes are given as human symbols even where the study used another organism, and not in the table's order.

Column: mmc1.docx-0-Target_DNA
Genes (11): BGLAP, CCR7, CTSK, GAPDH, IL10, IL6, MMP9, MRC1, SPP1, TNFRSF11A, VEGFA
